Gene lists read by software from the paper's tables and supplementary files (Rummagene). Names were converted to human gene symbols, whatever the organism studied; row order is not kept.

Genes (10): ACAP1, CD180, ERBIN, IRAK1, NOD1, NOD2, RIPK2, SOCS1, TLR4, TRAF6
Column: main.nxml--Gene
Caption: As presented in **Table 6**  Effect of dihydroartemisinin (DHA) on intestinal mRNA expression of TLR4/NOD/NF-κB signaling pathway in weaned piglets with intrauterine growth retardation (IUGR)NBW-CONJejunumTLR4MyD88IRAK1TRAF6NOD1NOD2RIPK2NF-κB p65Ileum

Paper: PMC8361298
